Paper: PMC5860264 (part 2 of 2)
Gene lists read by software from the paper's tables and supplementary files (Rummagene). Names were converted to human gene symbols, whatever the organism studied; row order is not kept.

Column: DB160631SupplementaryData3.xlsx-2A_Kmeans_all_genes-group5_lateupreg
Caption: Supplementary Table 2
Genes (1347): FAM199X SMIM13 SLC25A51 MRNIP UHMK1 TLNRD1 ADGRE2 HSD17B4 TOP1 LDLRAD3 DOHH NDUFA13 COASY TUFM NDUFV1 DHX32 PNP SOWAHC MRPL32 TTLL7 DOLPP1 ETFRF1 RDH13 PCK2 TAPT1 MANBAL MAP1LC3B SLC31A1 TEF MCOLN1 STAT5B PGPEP1 ITPR2 PIEZO1 PHF13 ATP2C1 EMC6 SCO1 NDUFAF8 LTAP1 TMEM38B ECD GLRX EFNB1 PER3 AVPI1 SLC33A1 ADAT2 PCNX1 NUDT6 LUC7L2 CCT4 MRPL10 CPE SLC25A25 PPP1R12C PTOV1 TSPO OXA1L ACBD5 H1-10 POLRMT DNAJB1 KLHL24 SCAI ABHD14A TMED5 SYAP1 MON1A BCL2L1 SP1 CENPV GALT GPRC5B PLEKHO2 RHOBTB2 PRPF38B SERGEF GLRB C1orf56 HIGD2A KHDC1 ARF3 ZNF154 SLC39A9 TLK1 JAG1 ZBED11 ACAD10 NDUFB6 RCC1L FBXO44 HSP90AA1 PEX7 STX6 PIGY TUBE1 B3GNT2 LIPT1 OSBP MED31 TMEM126A TMEM143 CRAT TRMT10A NDUFC2 UBXN2B SGPL1 FERRY3 ATP5F1A RNF167 COA3 TSPAN14 DDRGK1 DNASE2 WSB2 TSKU C22orf39 TUBB4B COX8A MRPL18 TBC1D24 GALM DYNLL1 ADCK1 CCDC82 ACAT1 FTL CCDC159 CFAP410 PMPCA RHBDD2 DRAM2 SLC25A10 OSBPL1A SLC71A1 RCL1 DNAJC30 BAG1 DLD DNAJB11 DUS1L ARHGAP20 MFSD12 CMBL ATG3 STIMATE-MUSTN1 EIF3K PPIL1 DPP7 SH3GLB1 CLK4 IVD SMIM3 CTDSPL CFAP20 TSFM TUSC1 TOB2 TTC38 TRAPPC6A HDHD5 UROD IL17RE KEAP1 UQCRC2 THRA MTCH2 DMWD TMEM245 SMURF1 LYRM1 TLR3 TBC1D7 ASPH COA8 HMGN3 DDI2 PSMB6 SCCPDH WDR25 PEG10 SCAP TOMM5 SLC25A19 GCSH PNPLA4 BRF1 CTSD FBXO9 HLA-C LAMB3 SERTAD3 FOXN3 PTPMT1 MMACHC DCXR MPST SFT2D1 NT5DC1 LPIN1 THRB MTERF2 IBA57 HSPA2 ERG28 CORO7 MAP2K3 NECAB3 AUP1 UBE2L3 ST3GAL4 COPS7A SLC35F6 FAHD2A TYMP NDUFB11 NDUFA9 HOXA9 UNC50 RACK1 SCARB2 HSPA1A RETREG2 CDV3 SLC25A13 SDHA KLC1 BSG EFNA4 PIM1 ABHD3 TNS3 OSTM1 COMMD9 EPB41L5 NDUFA7 USE1 MRPS16 LRPPRC NCOR2 MTHFD1 BOLA1 ARHGAP23 PRKCD ALG14 NKAPL HP1BP3 IRS2 AK3 MCCC2 TMEM41A ATXN2L THYN1 HIBCH ING1 RNF126 PTDSS2 GHITM RHOT1 TRAPPC14 PCED1A TIMM13 MAN2A2 RPS19BP1 NDUFAF6 KHDC1L HTT NME3 GGCT MRPL14 PINK1 DLC1 PTCD1 AP1B1 BCL7A HIVEP2 ACOX2 CCSER2 JMJD7 PTGES2 UNC13B SARAF ZNF514 TPGS1 BLCAP PIGO ATPAF2 CNOT9 RIDA PXMP4 NDUFA8 LIMD1 CYGB CALCRL CDS2 C2orf68 TERF2IP CACUL1 BTG3 ST6GALNAC6 SLC66A2 STOML1 DNAJB2 AP5Z1 SLC35G2 RPP14 COX4I1 HAUS6 RCCD1 BIN1 MRPL41 ECI1 MRPL47 REPIN1 PRKAB1 HMBS ATP10A ORMDL1 SPHK2 JTB HSPB6 GPC1 KRTCAP2 GRPEL2 MRPL30 NADK2 CELF1 UBAP1 EFNA3 TIMM29 FLOT2 SEL1L TMCO6 RDH11 COX6C SLC25A6 PSMD11 TIMM21 ZNHIT1 TBCA IFRD2 SLC2A4RG URB2 LTBR TIMM8B NUCKS1 TRPT1 DUSP23 GTPBP3 CDC42EP4 TRUB1 HSPA4 KLHL23 CMC1 MPDU1 RAB43 SLC6A8 HNRNPA2B1 PNKP PSMB5 MARCHF2 IRF1 NDN TLCD1 C1orf50 MTHFS CISD2 ZDHHC4 ANKRD26 GLRX5 UQCR11 MYCBP TUBB6 CENPA GNB1L NFATC3 HSPD1 POP5 TMEM160 DFFA HARS2 RAB7A ENOSF1 ZNF274 PDE8A CYP51A1 LHFPL2 SDC3 TBC1D16 SESTD1 ZNF524 HSPE1 MTG1 TMEM187 DCAF8 FAM241A PRKRIP1 LYPLAL1 B4GALT3 LIN7B FXN PARP3 COX5A MOSPD2 MTFMT FAM76A SMOC1 OCRL C15orf61 EMC7 ATP5F1B TOMM40 ENC1 STRN3 EXOSC4 NIT2 SIL1 CLPB GLUD1 PHF1 KLF10 AFG3L2 NINJ1 TIMELESS MCTS1 MKKS IMMT PEX39 SMIM20 ATP5MG PIGP CYB5R1 ACOX1 COXFA4 TMEM50B SURF2 ACSL4 LDAH GLIPR2 DUSP14 CTNS STX3 SDC2 SDHC RELB NOCT SLC20A2 LIAS OS9 GXYLT2 GCDH C15orf40 ARL6 STK38L DDX5 BET1 PPAN-P2RY11 SLC25A26 FOXRED1 ZYG11B SNCG HSPG2 ANKRD35 MIA2 NADK TLE1 CYB5B DDX24 GNE PCDHGA4 PHOSPHO2 TM9SF1 PCYOX1 ANO8 PCMTD1 IDH3G ZEB2 APIP EGLN2 MCUB CCDC107 PHYKPL BCKDHA TRIM35 NDUFA1 HDHD3 TMEM177 DNAJC25-GNG10 USP25 NARF SPG7 CHMP4A FBXW10B SPON1 PPAN SDHD CPED1 EPM2AIP1 MYCBP2 POMT2 TMEM268 SNTB1 SH3BP5 ZSWIM3 SRXN1 PHYHD1 SPTBN1 TESK1 C2CD2 TPST2 RAB5IF WWP1 FBXO25 OGFOD2 DNPEP COX7B PEX3 MRS2 MRPL53 USF2 RNF10 WBP1 POLR3K NABP1 GSTZ1 RTL10 ALDOC MTHFD2L MRPL2 IGF2R UBOX5 BDH1 SLC19A2 STARD7 DALRD3 FAHD1 SASS6 RGCC FBXL17 EPC1 HOMEZ LIMK2 DMPK DENND4A ELOVL1 RPL29 C2orf76 PARP10 SLC49A4 POLR2G MARS2 CYB5D2 SF3B5 SCO2 SCP2 INKA2 AKR1C2 TUBG1 PDF SERPINF1 APH1B XPNPEP3 NSMAF GFM1 RFTN2 PCSK5 PPP1CC TMED1 DUSP3 GPR153 PLA2R1 HPS6 UQCRH HIBADH RRM2B PLA2G4A ZNF628 ARL6IP6 MAFB TXNDC16 PRMT7 KIF5B PDRG1 BTRC DMAC2L DUSP10 ZDHHC3 MRPS2 ALDH2 BCDIN3D SIRT2 FPGS FNTB TOM1L2 AFAP1 LGALS3BP ZSCAN18 DEDD PITPNC1 SFXN4 COA5 LYSMD4 SURF1 DARS2 MTURN JMJD7-PLA2G4B GNS MOAP1 AHCY ESYT1 CTSC NR2F1 ADAMTSL4 SERP1 EIPR1 LYPLA1 SP2 PHB1 ANK2 CCDC126 UBXN6 LYSMD2 AK1 POLR3E PCGF1 FASTK ANAPC16 MDH2 D2HGDH DOP1B RMDN3 GABPB2 UQCC6 MRM3 UQCR10 CDK5RAP1 MAN2B1 ELOA SNX21 TTI2 GATB WLS ATP13A2 NOPCHAP1 PPTC7 RNFT1 GALE RERE CHCHD3 GET1 SERINC2 SPRYD4 CSTA MOCOS UBTD1 SLTM CRYL1 ANKRD46 HSCB MRPS28 BTBD6 ABHD16A GAMT TOLLIP STOML2 HSD17B10 TNPO3 PCOLCE2 IHO1 FDX2 ATPSCKMT TCAIM RPA3 COQ2 GLOD4 ESRRA SOS2 ALG5 ZNF429 ZNF506 MRPL24 EPAS1 NHLRC3 SERINC1 FAH SUPV3L1 ARB2A ITGB1BP1 PREB LAP3 GOLGA8B PLSCR3 AFG2A PRKAR2A ADCK5 PHF7 CSPG4 KIFC3 GTF3A MLST8 ZNF680 MIA3 PPA1 PIK3R3 PDK2 PDCD4 COX6B1 XRRA1 OPTN ABCB6 ANKRD40 RPLP2 LARP1 VMA21 SLC3A2 MARCHF5 ABHD8 CCDC106 C1orf53 SGSM3 CCDC51 GADD45A DDX28 CYP4V2 ADCY6 BPNT2 PIP4P1 HTRA2 RBM14-RBM4 PGAM5 RHOBTB3 ACP2 CCNH FBXO42 DNAAF4 FAM53B DESI1 EIF1AD TP53INP1 ZNF23 SDR39U1 NUPR1 IDH3A TTC7B HOXA7 GFM2 PDSS1 ZNF219 DCAF12 EIF2AK3 ADISSP MRPL58 AKIRIN2 MRPS18B PEX10 NDUFB3 HEBP2 WDR13 PSMA7 EXOSC6 NMNAT1 EIF1AY ATP5PF AKT2 RNPEPL1 PHPT1 DNPH1 CBX4 ACADSB PWP2 MTMR4 FLAD1 STXBP1 PNMA1 PHYH SLC50A1 CFLAR PYM1 ZNF76 SIRT3 CDYL2 CREM NDUFB8 KGD4 COX6A1 GSTP1 BRAF ANTKMT MED11 SLC6A15 PKIA LRP3 EI24 CHKA RAB29 ENGASE SDHB GABPA ITPRID2 FADS3 FGFRL1 MYL5 ALDH16A1 PUS1 ERAL1 SLC2A11 CHCHD5 APOM GATD3 MRPL57 NCKIPSD TBC1D4 CSNK2A2 NUDT17 DNAJC3 GPI PAN2 SLC25A42 RPAIN TCN2 JUND NDUFS8 SLC5A6 NSFL1C SLC49A3 IGSF8 SOX9 PIGZ LRRC58 ACTN1 PHF23 PEX11G ATP6V1A LACTB RALGAPA2 PEX6 JOSD2 DBP RUSC2 REEP5 SFXN5 TK2 MICOS10 COL15A1 PFDN2 ADARB1 MRPS6 BCAR3 PYCR2 WDR77 SAC3D1 GUCD1 FAM117B IMMP1L MRPS26 GCC1 CAST KMT5C DELE1 EDEM2 PNPO POLR2E CNIH4 ANKRD13D SNTA1 ATP5MF-PTCD1 CHCHD1 COX18 ZNF43 PCBD2 LRIF1 MACROD1 PI4KB LAMA4 MRPS25 ANGPTL2 ACOT13 CD63 HIC2 SLC25A53 MCAT TRMO EXOC2 SLC39A3 RRP8 IARS2 UBXN1 MIEN1 SRD5A3 INSR COX5B DENND5B TRAP1 PPP6C ZNF697 GLA STPG1 CIAO1 FAM174C CRELD2 ATE1 MRPL16 RPTOR ADRA2A OGFRL1 GPR180 DHFR CLCN7 ABCB10 NUDT13 UBXN11 S100A13 NDUFA6 RXRA CD46 KDM2B SMARCD1 YWHAG DUS4L NPAS2 PRUNE2 ATP6V1D HIRA MRPL34 EXOSC5 ABCD1 MRPS24 KLHL21 HAT1 SLC27A5 RGS3 ADA PGS1 HACD1 BRF2 REV1 ARL8A ZHX1 CEBPG ULK3 CIPC GBP2 LRRC8D NFS1 MRPL12 MBD3 BTN3A2 EXTL3 ABCA2 PDCD7 KLF15 CCDC92 SLC5A3 HSPA9 TSPYL1 ATP6V1B2 CCDC127 SLC35A4 YJEFN3 NR2F6 NDUFB9 SNX15 TOMM6 CCPG1 FRMD8 NDUFV2 SESN2 SLC48A1 FEM1A PTPRK RGMB USP33 IMPDH1 TMEM147 TMBIM1 MRPS14 UQCRC1 TNFAIP8 BCKDHB MPV17L2 LDLR MTSS2 LUZP1 OGFR CBR4 ST7 IDH1 ZNF579 DHTKD1 TMX2 WDR5 LAMTOR4 SMDT1 PEDS1 BCKDK UVRAG PPM1B MRPL28 ADRM1 OXSM IFNGR1 MIA NDUFA10 SPSB1 H1-0 ERAP1 PIERCE1 DEAF1 STIMATE LBR CACNB3 CCDC134 SLC7A6 MRPS7 RPP21 SENP3 XPO1 EARS2 OSCP1 NFIA SLC1A3 COX7C PDK4 NCLN SOD1 MALSU1 ATP6V0B STK36 CYC1 XTBD1 MTX3 FTH1 BRI3BP ENDOG GFER GBA2 MRPL35 HSP90B1 COX19 CHCHD7 GTPBP2 TMEM238 KYAT3 COQ9 ZNF284 PEX12 UBE2G2 SLC66A1 GNAS GET4 LETMD1 SLC27A4 PXMP2 NOP10 B9D1 KLHL11 SLC25A39 QKI FAM149A MAFG COQ7 DMAC1 AURKAIP1 SESN3 ATP2B4 GABARAPL1 NFKBIL1 TTLL12 SCAND1 ANKRD16 ZNF70 TPD52L1 PRKACA SUCLG1 MYLIP COL27A1 FASTKD5 LMF1 RFX5 NDUFAF5 DYRK1B EEPD1 NDUFB5 PDK3 TCTA MRPL36 ZNF789 NAMPT TIMM50 LSM10 STOM NDUFB4 PEPD SEC31B TOMM40L TMEM63B CRADD ARL6IP1 GTF2I TBC1D31 PSMD3 ATP5MK WDR19 ZNF419 ABHD6 CMIP PHTF1 SAMD8 DLST TCAF1 GABRE TRAF3 THAP7 TAF8 AAMDC TRAPPC3 TRMU FKBP4 PRPSAP1 SFT2D3 YARS2 TAF6L DGCR6 RTN4IP1 NEU1 TREX1 FNIP2 SQSTM1 ACP6 DGKQ MRPL44 ZSWIM7 PILRB H1-2 PGRMC2 CYCS NCK1 GDE1 UNG NDUFV3 HMGCL SELENOO ZNF708 CCDC85B MGST1 DUS2 MRPL50 APEX2 LSM4 WDR55 CDHR3 GPATCH11 DNAJC25 NDUFB2 BTF3L4 TPT1 TLN2 HAUS2 HERPUD1 ATP6V0E2 ITM2C ATOSB DHRS3 EPS15L1 MTG2 ALDH6A1 AACS GRK2 CANX ELP5 PMVK ABHD5 ECE2 ZSCAN2 SLC25A5 RPL9 DBT GYS1 ZFTA CTPS2 SMAD6 CHMP7 GSTK1 EIF3A MRPS12 VEGFB AKAP8L MSRB2 ARMC6 UQCRQ ECSIT UROS MMP19 ACSL3 NDUFS3 WBP1L CLN3 NAA40 CSRNP2 ITM2B SQLE FOXP4 PCCA USP22 VAMP2 PLPBP TIMM44 VCP SLC25A11 PFAS FBXO33 ACAD9 STEAP1 CSTB MRPS18A ZNF430 TMEM192 SPINDOC CNP PSMA3 TMEM131L FAM3A APBB3 NAA50 C8orf82 NDUFA3 BOLA3 ATP5F1C CLIP4 TIMM8A RRAGC FAM174A HSPA1B CAPN5 FASTKD1 EMC3 IRF7 NDUFA2 NDUFAF1 PREPL PGRMC1 RAVER2 STAT3 NDUFAF4 COQ3 ZNF773 NME4 IZUMO4 NDUFAF2 MED9 SUOX PANK4 B3GALT6 SIM1 EPDR1 PCTP FDFT1 MICALL1 NDUFC2-KCTD14 FUNDC2 OGDH BLVRA NUDT16L1 ATP1B3 CACYBP KREMEN1 COX7A2 VWA8 TMEM129 NKIRAS1 TBC1D10A WHAMM SMARCD3 PTGR1 ZNF436 SLC35G1 TMT1A NCSTN RNF7 PLA2G4B SUCLA2 GOT1 HLA-A DAZAP1 UBALD2 CAV1 OXNAD1 SAMM50 ARAP1 IDH3B MRPL54 NDUFB1 UBIAD1 MDH1 OPA3 PEDS1-UBE2V1 RAB4B RAB3D ISCA1 GAPVD1 MRPL49 OGG1 TFDP2 PLEKHH3 ME2 GPC4 TMEM141 MIMS1 TEX264 DGKZ TOB1 ZNF91 CREG1 CNPPD1 TMED8 UGP2 PIGU MLF2 CCDC167 MGST2 CNNM3 APPBP2 ZNF440 TMEM167A ATP5MC2 TRIM24 CRY2 STK11 ATP9A TMEM256 NDUFS7 NICN1 ERCC1 UGCG BBLN SLC38A12 UQCC5 RPP25L GRINA GALNT2 CCM2 SYVN1 ALKBH5 TRUB2 SAR1A TOR2A

Column: DB160631SupplementaryData3.xlsx-2B_TF_kmeans-Associated_TF
Caption: Supplementary Table 2
Genes (546): ZNF16 TFB1M ELK3 GABPA PRDM2 SMARCA2 MEOX2 HMGA2 TUT7 THAP1 ZNF622 SOX4 MSX1 GABPB1 ZNF514 FOSL1 CENPT USF2 ZNF146 ZSCAN2 AEBP2 ZNF430 YBX1 ZNF780B ZNF267 ATF4 BMAL2 ZNF496 ZSCAN23 PBX1 CDC5L GON4L SMARCD3 TEF CTCF NR1D1 JUN FOSB KCMF1 ZBED3 PPARG KLF13 KLF3 ZFHX3 BMAL1 UNK ZFP90 ZNF121 RORA ZNF528 RELA HMGA1 CREB1 HMG20A ZC3H4 SP110 ZNF37A NFATC1 CEBPA STAT6 ZNF189 HOXB8 AFF1 HOXA9 ID2 SP100 NFAT5 RUNX1 GTF3A ETV1 SP1 TCF25 MYC SIM1 MAFF NR2F6 CREBBP BBX ZFHX4 ZZZ3 NFXL1 ZNF449 RFX2 RLF PKNOX1 SFT2D2 ZC3H7A ZNF354A OSR1 ID3 ATF3 HOXC10 PHTF1 MIDEAS ZNF587 ZFPM2 ZBTB1 MLLT11 ZNF33B ZHX3 ZHX1 GLI4 ZNF524 KLF9 SP2 HOXB6 ZNF143 TFDP2 MBD2 NFYB ARID5A CEBPB SP140L TP53 NCOA2 MNT SRF VDR SMAD6 PRDM1 HOMEZ STAT5B NFIX ETS2 MAFG HOXB2 ZNF517 LRRFIP2 TSC22D1 PRRX2 CEBPD ARNT PCBP4 ZBTB17 ZNF429 RERE FUBP1 ZNF557 ZNF154 JUNB CREB3L1 FOXF2 ZNF680 ZNF697 HIC2 THAP3 RARG ZNF282 ZNF446 TBPL1 ERF TBX19 SMARCAD1 GATA6 MESP1 ZBTB6 ZNF280D PREB TUT4 NFATC3 ZNF440 PURA NRF1 NPAS2 NR4A1 AHRR ATF6B RFX5 ARID5B ZNF140 L3MBTL3 ZNF85 RBM22 KLF7 SNAI2 ZNF263 HOXC6 CARHSP1 ZNF407 ZNF160 ETV5 ZFP37 ATF7 ZC3H12A BNC1 NONO FOXL1 PBX3 ZNF385A PHB2 CREB3 MATR3 LYAR ZNF24 BHLHE41 KLF15 SREBF1 MAZ THAP7 DNAJC2 SMARCE1 MLLT1 ZNF22 IRF3 ZNF83 CSRNP2 GLIS3 GLI3 IRX1 ZNF688 HIF1A ETV6 DMTF1 ZEB2 ZNF775 SIX2 TOX4 ZNF805 EGR1 ZNFX1 FOXO3 SMARCB1 PRRX1 KMT2C FOXJ2 ZNF814 RREB1 FOXN3 FOXD1 HES1 LCOR ZBTB41 EMX2 MEF2A SMARCD2 GATAD2B PHTF2 PCBP3 IRX3 IRF9 ZNF529 NCOA4 BHLHE40 PCBP2 NR2F2 BORCS8-MEF2B EN1 FOXP1 FOSL2 ZNF621 TCF7 PRR13 ID4 KDM5B PITX2 NCOR2 HOXC9 AKNA ZNF783 SMARCA5 HOXC4 ZNF384 ZNF503 HOXA5 ZKSCAN8 ZNF436 RC3H2 NFKBIL1 ZNF628 SNAI1 HAND2 UBP1 SOX9 THAP8 AHR BCL3 PHF5A CIZ1 STAT5A PBRM1 RARA FOXO1 IRF4 KLF10 MEF2D ZNF117 PAX3 RUNX2 HOXC5 EBF1 ZFP1 WIZ MSC YEATS2 ZBTB20 ZNF589 MYBL2 MEF2B ZNF844 SMAD5 MBD5 BPTF HOXA3 ZNF880 SP3 NR2C2 ZNF771 TEAD1 ZNF581 ZC3H7B MXI1 TWIST1 ZBTB24 NFATC4 YY1 IFI16 ATOH8 PHB1 CERS6 ETS1 CXXC1 NFE2L1 ZBTB7B TBX18 ZBTB2 EBF2 IRX2 ZBTB38 NFKBIA SMARCA4 ZNF284 MEIS1 DNAJC1 HES6 STAT3 ELF2 EGR3 TGIF1 SMARCC1 ASH1L MEF2C ZNF841 ZSCAN18 KMT2E SMAD3 ZNF75D ZFP36L1 ZNF385D RFXANK PLAGL1 TSHZ1 ZNF106 ESRRA ZNF668 IRF7 ATRX FOXC2 PLAG1 DBP ZNF703 GLIS2 ZNF789 BACH1 ATF5 ZBTB7A ZNF277 EBF3 BOLA3 HOXD8 ZNF207 ZNF451 ZNF326 ASH2L OSR2 SNAPC4 CEBPG SMAD2 ZFP36L2 TWIST2 TCF4 RCOR2 ZNF773 NR2F1 KLF4 HIF3A KLF11 DEAF1 UNKL HOXC8 DNMT1 MGA ZNF672 ELF1 ZNF274 USF3 ZNF708 JDP2 ZNF791 ZMAT3 TCF12 NR1H3 IRF1 SMARCA1 NCOA3 NFIL3 SREBF2 ZNF655 TCF20 ZNF91 MAFB PCBP1 ZSCAN30 DNAAF9 ZNF70 MTA2 THRB ZNF770 RXRA LRRFIP1 NR3C1 ZNF292 ATF1 ZNF23 MIER1 FOXN2 CREB3L2 ZBED5 ZNF300 NCOA7 ZNF460 ZBTB16 ZNF251 HIC1 TADA2A ZNF414 LCORL NFX1 PPARD MBD3 ZNF77 TCF7L2 SMARCD1 TEAD3 ELF4 JAZF1 ZFPM1 BOLA1 TBX15 ZBTB33 RELB TFDP1 BNC2 DRAP1 ZNF202 GABPB2 AFF4 ID1 NFKBIZ MLXIPL GATAD2A SFPQ MEIS2 RUNX1T1 ZNF618 SSRP1 PRDM4 HOXB4 BCLAF1 ZNF419 JUND ZNF57 DR1 ZFP64 ZNF281 TBX2 FOS ZNF219 KLF2 NPAS1 TSC22D2 ZBTB25 TBX3 NR1D2 FOXP4 KLF16 NFIA HLX TERF1 BORCS8 ENO1 MLLT6 ZEB1 DDIT3 ATF6 ZNF43 E2F7 JARID2 MEIS3 ZNF644 ARID1B ZNF521 TSC22D3 MYSM1 RXRG SMARCC2 ZNF561 THRA KLF6 ZNF76 SKIL SMAD1 MAX TCF19 ZNF506 KMT2A ZBTB4 STAT1 AEBP1 TAX1BP3 EPAS1 AHCTF1 CBFB FOXM1 NFE2L2 MTA3 CREM ZNF579 GTF2I TCF3 NFKB1 MBD4 TEAD4 NFIC XBP1 RBPJ NFIB ZBTB21 BCL6 HOXA7 TUB HIVEP2 NOTO SOX12 FOXQ1 TAX1BP1 IRX5

Column: db160631.nxml--Gene
Caption: adipogenesis, and all k-means clusters were represented among the genes regulated based on morphology (**Table 2**)  Adipose tissue morphology regulated genes and their distribution in the adipogenesis k-means clustersF13A1GREB1LFKBP1ASTK17BPDK2NOX4GSDMBCYTH4MPEG1FRMD4BARRB2P2RY14ALOX5APSAMHD1TGFBIHLA-DRAECHDC2INPP5DLYVE1TMEM176ACD163CD74HLA-DPA1RASSF2EBF1DUSP1 (MKP1)PLXND1CCL2/MCP1
Genes (6): PRRX1 CREB3L1 PPARG SOX4 ZFP36L2 BCL6

Column: db160631.nxml--GeneID
Genes (26): INPP5D SAMHD1 MPEG1 ALOX5AP STK17B RASSF2 TGFBI CYTH4 FRMD4B CD74 GSDMB PLXND1 HLA-DPA1 PDK2 ARRB2 TMEM176A GREB1L NOX4 EBF1 F13A1 ECHDC2 LYVE1 FKBP1A P2RY14 HLA-DRA CD163

Column: DB160631SupplementaryData7.xlsx-Table-Gene_Symbol; DB160631SupplementaryData7.xlsx-Glyc_Data-Gene; DB160631SupplementaryData7.xlsx-Glyc_Data-Unnamed_7; DB160631SupplementaryData7.xlsx-Bodipy_FC-Gene_Symbol; DB160631SupplementaryData7.xlsx-Bodipy_FC-Unnamed_14
Caption: Supplementary Table 6
Genes (20): NFIL3 KLF4 CEBPA ZFP36L2 HAND2 ZNF503 ZNF117 EPAS1 MESP1 PPARG BCL6 NR4A1 CREB3L1 SNAI2 NFKBIA KLF9 SOX4 TSC22D3 ESRRA PRRX1

Column: DB160631SupplementaryData7.xlsx-Glyc_Data-Well
Caption: Supplementary Table 6
Genes (32): C5 MAB21L3 C6orf47 C7 F2 DIO2 F5 CLIC1 ACKR2 CD80 C2 C9 GPANK1 DIO3 NDUFA2 F7 F8 C3 C6 UBA7 F10 BAG6 F3 CENPX C12orf57 C4A ATP5PF ENPP3 ARHGEF15 PLEKHM1 F9 MSH5
